Paper: PMC6599292
Gene lists read by software from the paper's tables and supplementary files (Rummagene). Names were converted to human gene symbols, whatever the organism studied; row order is not kept.

Column: 13027_2019_Article_231.nxml--Cytokines
Caption: and the degree of cervical lesion in the patients. The levels of IL-6 and IL-**2**  Comparison of cytokine levels in cervical lesions of different gradesIL-6NSILLSILHSILIL-2IL-4IL-10TNFIFN-γIL-17ATGF-β
Genes (6): IL10 IL17A IL2 IL4 IL6 TNF
